Paper: PMC7052538
Gene lists read by software from the paper's tables and supplementary files (Rummagene). Names were converted to human gene symbols, whatever the organism studied; row order is not kept.

Column: WJG-26-789.nxml--Gene
Caption: We utilized LASSO regression to screen ten key genes from the set of 5**2**  Top 10 genes predicting overall survival screened by lasso regression in hepatocellular carcinoma cohort from The Cancer Genome AtlasHRNLRC3CFHR3KLRB1CTSL2ADH1CCD5LTMC5DOK5UGT2B15RASGRP2
Genes (11): UGT2B15, HR, CFHR3, NLRC3, KLRB1, CTSV, ADH1C, DOK5, CD5L, TMC5, RASGRP2
